Gene lists read by software from the paper's tables and supplementary files (Rummagene). Names were converted to human gene symbols, whatever the organism studied; row order is not kept.

Genes (9): HK2, BNIP3, PHB2, UCP2, GAPDH, MT-CO2, FUNDC1, BCL2L13, BNIP3L
Column: 12276_2025_1472_MOESM1_ESM.pdf-2-Unnamed_0

Paper: PMC12229508
